Source: Rummagene, which extracts columns of genes from supplementary tables. Genes are given as human symbols even where the study used another organism, and not in the table's order.

Genes (17): AFMID, APOC2, BMP15, CEBPD, ERBB4, FBXO32, LPAR2, MAP4K4, NF2, NKX2-3, NOG, NR1H2, OXT, PLEKHF2, PTAFR, RICTOR, TAC1
Column: nrs-13-005.xml.nxml--Unnamed_0

Genes (19): AP3D1, CES1, CPXM2, CRISPLD2, ENPP1, FGL2, GTPBP1, KCNA6, NPPA, PTGER3, PTGS2, RASSF9, SULT1A1, SV2B, SVIL, TFCP2L1, TMEM26, TUBB4B, UPK2
Column: nrs-13-005.xml.nxml--4_hr_vs_Vehicle

Paper: PMC4599140
